Paper: PMC8056176
Source: Rummagene, which extracts columns of genes from supplementary tables. Genes are given as human symbols even where the study used another organism, and not in the table's order.

Column: Table_11.XLSX-Sheet1-Unnamed_1
Caption: with somatic mutations, and 14 germline mutations accompanied with allele loss SCNVs (Figure 2, **Supplementary Table 11**)  Click here for additional data file
Genes (10): CHEK2, ATM, TP53, CDKN2A, BRCA2, MUTYH, FANCG, RAD51D, GJB2, BRCA1

Column: Table_8.XLSX-Sheet1-Unnamed_5
Caption: Aggregation Consortium database V1.0. Then, by integrating pathogenic germline mutations and effective somatic mutations (**Supplementary Table 8**)  Click here for additional data file
Genes (67): EGFR, FANCA, TRIM37, EZH2, RPS19, COL7A1, KIT, SLC25A13, WRN, ATM, RB1, PTPN11, HFE, SBDS, PRDM9, RET, AR, BRCA2, CDKN2A, MSH3, FANCM, TSHR, FGFR3, RUNX1, AXIN2, SLX4, POT1, RHBDF2, PRKAR1A, EXT2, DOCK8, FANCI, NTRK1, SAMD9, PMS2, BARD1, SOS1, FOXE1, KMT2D, NOTCH3, POLH, APC, BRCA1, SMARCE1, TP53, LZTR1, MLH1, BRIP1, BUB1B, TFAP2A, HNF1A, XPC, SOS2, CDH1, MUTYH, FANCG, ERBB4, TERT, MSH2, CHEK2, RECQL, SERPINA1, FANCD2, PALB2, POLE, TSC2, MPL

Column: Table_5.XLSX-Sheet1-Unnamed_6
Caption: 2,484 pathogenic germline mutations were identified, including 1,973 SNPs and 511 insertions or deletions (**Supplementary Table 5**)  Click here for additional data file
Genes (1223): TUBB6, CRB2, GPNMB, MTIF2, CPLANE1, SLFN14, DGKA, DIAPH2, PLA2G7, ADAMTS19, RNF168, INPP5B, PEX16, DHX37, CACNA1I, COL5A2, RAX, PCDH9, ATP8B3, PDE6A, SASS6, NDUFS3, TCF4, PLOD3, ZNF574, GAMT, TAOK2, ALG11, PAN2, ROBO4, RD3, ADK, NUP214, ZFPM2, POLR1C, CC2D2A, FAT3, SLC25A20, EIF2AK4, ALDH18A1, AGPAT2, FKBP10, POC1B, ARX, CEP290, NCKAP1L, DLG1, BDNF, ABCC2, TNPO3, CARD9, BRIP1, TRIM54, ABCA3, B4GALT1, AURKC, COLEC10, FSTL1, ERCC8, DSP, SERPINH1, ATP6V0D1, PKHD1, HFM1, HPGD, SPAST, GNPTG, DOK7, HMCN1, ABCC6, COPB2, PRIMPOL, LAMA5, GPD2, LHX4, COASY, MYO18B, CTNS, STAG2, RAD50, ATP8A1, INPP5K, SACK1H, MEGF8, LAMA2, SNX10, IMPG2, TTN, IFT52, LMOD3, HNRNPH3, NPHP4, IVD, GALE, CACNA2D2, SLC12A3, NUS1, TDO2, PPP2R1B, SNRNP70, EPCAM, SPTBN4, GRIA4, SLC30A2, FRY, CATSPER1, ALDOA, PHKB, NDUFS1, SLC5A2, SUGCT, RTTN, PDS5A, SCN4A, SPG21, SLC22A5, XKR7, CDH23, HACE1, TPP1, ALB, DPYS, UBR4, ASH2L, PDE6C, KIAA0586, PRKACG, SEC23A, KAT2B, DNAH9, LCT, ACOX2, MYH7, NRG3, MPL, MTFMT, KIF21A, IHH, TBXAS1, GLIS2, UIMC1, FER, POR, PATL1, MVD, TJP2, JUP, GNE, CEP63, SDHC, SLIT3, WNK1, ZNF341, MYH8, LIPE, NDRG1, F10, PRPH2, CCDC40, NOTCH1, BCOR, STAT1, NANS, ACTN3, EFHC1, FLNB, GALNS, MAT1A, MKLN1, ALG8, COMP, TSHR, LDLR, RBBP8, EXOC3L2, TBC1D7-LOC100130357, MYO5B, SENP6, COL7A1, LRP5, FKTN, TELO2, CNGB3, IFT172, BEST1, UNC45B, RAPSN, COQ4, SMARCE1, TRIP4, PMVK, MYH6, NHLRC2, AIMP2, EYS, RAD54L, LIMCH1, FN1, OXA1L, MYO1A, CCDC39, GCGR, SIK3, TAF3, CYP4F22, KATNIP, LMX1A, TTLL5, PAX8, ITIH6, MFSD2A, GATA5, WRN, ACY1, CAMSAP3, TAF5, CAPN15, UBAP2, KANK2, C6, NMNAT1, NCOR2, PSPC1, NPC2, AP4B1, TH, WDR81, NKRF, RNF31, CRYAA, ELP2, RBP3, GRHPR, LAMA4, DGKD, GLDC, OTOGL, YME1L1, TBX6, AIMP1, KDM2B, MFRP, ULK1, DEPDC5, GRXCR1, GCH1, BRCA2, FAM111A, RHO, PLCD1, SPINK1, PDLIM7, GALC, TAF2, LSS, EIF2B2, LARP1, DSC2, BCHE, DSG4, PHYKPL, PET100, TMPRSS3, EARS2, PRSS56, RBL2, ABCG5, SPAG1, RNF123, SFTPB, ETS2, GRIN2A, SLC2A1, NLRC5, PMM2, FOXJ3, KIF1C, KIF21B, BBS7, MOCS1, UGT1A9, TCF12, CRLF3, P3H2, PSIP1, OBSCN, ACSF3, COLEC12, SI, SGCE, NDP, OGG1, COL4A4, ADGRG6, CEP78, CAPN1, AK2, CIZ1, CSPP1, FREM1, RRAS2, GJA1, NBAS, FANCA, TBX20, ADA, RAD54B, HMX1, SEC24D, COL1A1, FGFR4, DMD, CFAP251, DNAH5, COG5, PMFBP1, MTAP, CLPB, USP19, AKT1, CRYBA4, HSD17B3, FRAS1, NFATC1, KMT2D, MRC2, MYOM1, SKIC3, ERCC6L2, UBE3B, QDPR, TCN1, DLC1, TNNI3, CDH2, INPP5E, ELOVL5, SNX13, ERAL1, PSPH, NIN, SALL2, NOBOX, DSC3, N4BP2L2, POT1, DPP9, LRRCC1, FNIP2, SERPINB7, KREMEN1, PNLIP, MAP3K4, STAC3, POMT1, BTAF1, JAK3, ASTN2, MCPH1, SERPINE1, SACS, MFN2, NALCN, WDR72, TOMM40, NDUFA13, PRDM6, IGFALS, RAPGEF4, SYNPO, CORIN, ATP1A1, GAA, RB1, MPO, HADHB, GYG1, KATNAL1, PHGDH, HADHA, RET, STS, TUBGCP6, ABR, AGAP1, IL1RN, DUOX2, TTC8, CETP, ATP2B2, NCKAP1, SAMD9, CFAP53, RAB23, NOTCH3, PDE11A, BUB1, NDUFA10, DENND3, ERBB3, GNPTAB, ZC3H4, SCO1, ATXN2, SLC34A1, NUP155, FLAD1, PTPN6, ATP13A2, TRNT1, LPIN1, QRSL1, MTR, HEXB, PNPO, VPS53, SLC25A19, PLD1, MYBPC3, MC1R, THRA, CFI, FSIP2, DSG2, DHCR24, REEP6, SLC26A2, JAK2, MFAP5, GATA6, FARS2, KLHL24, HNF4A, GATA4, KRT5, DMGDH, ABI2, CHRNE, CUBN, SCNN1B, SETX, ANKHD1-EIF4EBP3, GFER, CLCN1, PATL2, GFM2, ESPN, KHK, CYP7B1, MLH1, ABCA13, CHMP1A, TECTA, F13B, TFAP2A, ESR2, SYNE2, ADAMTS10, PAFAH1B2, BARD1, FAM186B, GRM7, OSBPL9, ALPL, AGTPBP1, ARMC2, PNKP, FBXL4, PCCB, XYLT2, RAC3, EIF2B5, UGT1A8, IDUA, TOP3A, CHST6, HNRNPA2B1, TOP1, SEC63, PRICKLE1, SEC23B, DDX11, FANCG, HYAL1, SLC29A3, SPEG, SCUBE1, ACAD8, LOXHD1, MMP20, F2, SCRIB, IFT74, CYFIP2, CDKN2A, CEP135, UBASH3B, MUTYH, PRKAR1A, FLT3, HSD17B10, KARS1, CSNK1G1, CRYBB1, HECTD4, HAAO, CLCNKA, SYNE1, RUFY3, TSC2, DPYSL5, SLC26A4, NPHP3, MPP4, ACADS, GJB2, NLRP12, ASS1, ABCB4, TNFRSF13B, SMAD9, ZNF618, PARK7, DUOXA2, TCTN2, AK1, ITGB3, MLLT10, SARNP, EPHA5, BRCA1, BLK, MBL2, ACTA1, PPP1CC, AUH, PHEX, INVS, KNG1, PGBD3, ACACA, ING1, ETFDH, MEFV, CNTN2, ATG2A, ITGB2, ALDH1A3, CLCN4, EPB41L2, EFL1, DSCAML1, ATP7B, SAMD4A, RSF1, HNF1A, TRAPPC11, PROC, GRID2, ROR2, REV1, HELZ, ALMS1, RAPH1, SYT14, AP1B1, TERT, ETFB, PDZD7, GALT, DCAF15, CPSF6, HSPG2, MYSM1, SLX4, TUBB1, BUB1B, BCKDHA, RAB18, NEK1, CYP4V2, EZH2, ASPH, KCNH1, FANCM, SOD1, FBRS, CBFA2T2, PEX1, METAP2, LIG4, CHRNG, CDCA7, PPP1R13L, SYNJ1, MIB1, PI4KA, USH1C, TUSC3, BRF1, GNA14, PIAS3, ZNG1B, CHD1L, POLR1A, NDUFS2, GATB, H6PD, TP53, ATRX, EPHB2, PYCR2, PTPN11, NTRK1, CDH1, KLHL9, MYO3A, COL4A2, MSX1, WDR62, FAM20A, ZFYVE26, BSCL2, AGRN, ALDH7A1, TRPM4, F12, CACNA2D4, SLC34A3, ARSL, CABP4, DHTKD1, PDE6B, KIT, IL12RB1, MATN4, DYNC2H1, MECR, TPO, RSPO4, PDE1C, NCF4, DYNC2I1, TTC21B, HDAC3, DNMT3A, LMAN1, STK33, DPYSL2, ADAMTS3, SLC9A7, HK1, TGFBI, BCAM, ARHGAP17, USH2A, ARF1, KPTN, PEX13, SHANK3, RECQL4, TRAIP, PSMD2, STAR, PDPR, CHUK, AIPL1, TYRP1, PPP1R13B, ADGRV1, EPHA4, TEX14, TSGA10, AGPS, RXRA, UGT1A1, ATP11C, CRB1, SFPQ, BSND, FPGT-TNNI3K, TTPA, ZNFX1, SELENON, CASQ1, CEP83, HEXA, TANGO2, VDR, FGA, TRIM36, C7, CHRNA1, TIMP3, LRSAM1, OCA2, ADGRB2, PIEZO2, GK, ADAMTSL4, ANTXR2, SIL1, MMP14, SC5D, PRSS12, ZNF219, LINS1, CDT1, SGO1, ARV1, PGAM2, THOC2, MYO9A, RUNX1, TUBB4B, SYNRG, IRAK3, HGF, SCAF1, FAN1, ZC3H14, LZTR1, CR2, HYCC1, RAB3GAP2, AP3D1, ALOX12B, PTS, AQP5, KRT3, PGAP3, GPI, IPO11, LAMA1, VCAN, HTRA2, TMEM126A, MYC, GPSM2, PAH, CHM, C5, PLXNA3, ABCA4, PRDM9, GDF1, PGK1, AP4M1, GLS, BDP1, ROM1, KCNN4, CNGB1, TARDBP, CASP10, HPS4, DHCR7, LRP1, PAX9, LIPA, SMPD1, RAD51D, ARHGAP31, LIPH, CRNKL1, POLG, PKLR, RYR1, SLC29A1, MKS1, MYPN, ZDHHC14, ZFHX4, NFKB2, MAN2B1, TYR, CENPF, SPG7, PEX5, ACOT4, NRXN2, GABBR2, EPG5, SOS2, RNASEH2A, TG, HBA2, ACVR2B, WFS1, MYH11, CA5A, MYO7A, CBX2, SEMA4A, AQP1, MCCC2, CABP2, SGCD, KMT2C, ALG6, HSPD1, F7, SLC25A15, MVK, ZNHIT3, FIG4, ACADVL, NME8, C2CD2L, ABCA2, STRA6, NAGS, UBE3C, TUBA3E, SCN3A, BMS1, AMBRA1, FAM120C, DARS1, CFTR, ALDH3A2, MACF1, KLKB1, BBS2, DNAI2, ACO2, DNA2, C19orf12, PRPF19, DOCK7, EGFR, POLR3B, ARR3, KIF23, HNRNPAB, PML, DNAH8, FERMT1, PYGM, AP4S1, GPS1, CNTNAP1, COL13A1, ACADM, CLCNKB, EXOSC9, GAD1, AMPD1, CHRND, C9, RPGRIP1, MFSD8, EVC2, ROS1, CYB5R3, DPYD, EPB41L4A, ASPM, MYO15A, CPAMD8, CDK20, NSUN2, PDE4D, VWF, FBN2, F8, GALNT3, CAPN3, ABCB6, SRD5A2, GALK1, SELP, PCK2, RIN2, SPG11, RTN2, MMUT, ODAD2, GNPAT, PNPLA2, TACR3, SLC25A13, RBPJ, EYA1, EMP2, F11, FBN1, COG4, G6PD, TUBB2A, GJB4, CDH4, PLCZ1, FTCD, ASAH1, MSH3, BOLA3, ATP6V1A, SOS1, SPTLC3, VWCE, ARSB, NPC1, ILDR1, SBDS, USF2, RHCE, CPA6, SLC37A4, TBCE, FASTKD2, OPLAH, SCN1B, CIB2, NFASC, NEO1, GLDN, ADGRE2, SLC7A9, HNRNPD, CWC27, HFE, PTPRQ, PALB2, PADI3, MRPL3, LAMA3, OTOG, WASHC5, TTR, RPE65, CACNA1S, DEAF1, SLC22A12, ERBB4, PDE4A, HBS1L, RIPOR2, ZFHX2, CSNK1D, KIF7, CFC1, SOHLH1, GPR161, COX15, LRPPRC, TDP1, ADGRG2, FAM161A, TTC7B, HAMP, TYK2, GCNT2, PKP2, SCARF2, TAC3, CHD4, LIPT2, EIF4A2, ALDOB, CHEK2, FOXE1, AR, EPM2A, AGXT, NAA60, PIGT, RPS19, UNC13D, SLC6A5, PHF20L1, STAU2, COL6A1, SLC26A3, SVIL, UGT1A6, PLEC, DVL3, PGM1, GNA12, ATM, HERC1, NUMA1, CEP350, CEP152, CP, MMAA, MSH2, DNAH1, CACNA2D3, TRPC3, TCTN3, TBX2, MYOC, PAK1, PIEZO1, COL4A3, AKAP9, KIDINS220, TARS2, ABCA7, RBM28, B3GLCT, MERTK, PLG, PCDH15, SMARCAL1, MAN1B1, MYH2, SNIP1, UNC80, SALL1, TRIM37, JAK1, ZNF446, HR, ITGA2B, RYR2, FLG, SHANK1, ANKRD50, DST, DNAH11, SLC4A11, EXT2, GORAB, SH2B1, CAV3, ZFYVE9, POLE, ESCO2, GAB3, SLCO1B1, ITSN1, MLH3, MMACHC, AQP4, PHF12, GTF2E1, SNX14, KCNJ11, PCNT, CACNA1G, MAFA, PMS2, VLDLR, HESX1, ITGA3, POLR3A, TRIOBP, AIRE, DYSF, DUSP6, SLC6A19, NLRP7, ZBTB20, C2CD3, C8B, CLN3, PKD1, MARVELD2, CACNA1A, SLC2A9, TRDN, IMPDH1, VPS13B, SDHB, PTPRU, NDUFS6, COL6A3, RIMS1, TMLHE, ADCY6, LPA, SNRNP200, NYX, ATP6V0A4, PNP, KCND1, GCDH, TMPRSS15, KIF1B, RIMS2, HSD17B4, ADSL, TUBGCP4, REN, CACNA1E, AHI1, TAPT1, TMEM260, ATP8B2, NEB, GNRHR, AXIN1, CCPG1, PLCB1, CACNA1C, IL11RA, FANCD2, BAZ1A, FANCI, CLUH, FZD4, XPC, HSF4, KCNA4, APC, DHX36, ABCG8, ACTL6B, ALS2, CPS1, MEGF10, SMN2, SCN9A, SPINK5, NBEA, NEDD4L, SCUBE2, CIC, GLB1, TMPRSS6, ELF2, ATP1A3, PRDM2, PMPCA, MOV10, FMO3, TNFRSF1A, EOGT, TRMU, ZGRF1, PAX4, ARMC5, CPT2, CACNA1D, KCNV2, GDI2, PEX7, DDC, GFM1, HERC2, POLH, RHBDF2, MPDZ, FAAH2, AGBL2, SDCCAG8, NPHP1, FRMPD4, MPZL2, LLGL1, MCCC1, DMBX1, CARD14, DNAAF3, TRPM6, TBX19, RAX2, KLHL10, AXIN2, SLC7A7, PCDHGC4, TRIM41, SUCLG1, CFH, KRT14, GPD1, PDSS2, PTPRF, ATAD2, CD36, PRPF3, MIER1, LRP1B, UPB1, TRAPPC12, ZP3, LRRC56, TBC1D4, SIX2, GNAI2, USP45, ZNF608, SLC4A1, SERPINA6, CUL9, FGFR3, ZNF335, ANO5, HYLS1, CDK5RAP2, IL36RN, ATP7A, ZBTB42, SYTL2, TMC1, HLCS, DOCK8, CNGA1, CLSPN, RNASEH2B, JAM3, TRPM1, RECQL, PPIE, GUCY2D, HBB, ITPR2, ASL, SGSH, AQP2, WNT1, SLC24A1, GNB3, SMARCA5, SRCAP, TBCK, ACADSB, COL6A6, SLC35G1, SLC25A26

Column: Table_5.XLSX-Sheet1-Unnamed_9
Caption: 2,484 pathogenic germline mutations were identified, including 1,973 SNPs and 511 insertions or deletions (**Supplementary Table 5**)  Click here for additional data file
Genes (1191): COG4, TBX6, ADAMTSL4, MPZL2, CLCN4, BSND, WNK1, ALOX12B, WNT1, MYH8, SLC6A5, ABCA3, UNC13D, SCNN1B, TCN1, EFHC1, GAA, AGTPBP1, CHRNE, GPD1, SLC22A5, SLC26A3, GNA14, COLEC12, TCTN2, COL6A1, ATP11C, EYS, NPHP4, CHM, ASAH1, MYPN, RPS19, EARS2, HNF1A, TAF2, TRIP4, HSD17B4, PTS, ZNF618, DPYSL2, ANO5, SPINK5, WDR72, KCNJ11, SERPINA6, HR, CACNA2D4, KAT2B, PGK1, KIF23, HK1, SENP6, KIF1B, ADGRG6, ABCB4, NAA60, ALG8, GFER, NDUFS6, KPTN, NANS, PLXNA3, SPAG1, PEX5, NUP155, IRAK3, VPS13B, EPM2A, STAR, ITGB2, SPAST, NTRK1, CAPN1, PLA2G7, PDE6A, TRIM36, GALK1, PCNT, C19orf12, KANK2, DGKA, FAM111A, CACNA1D, EOGT, CNGB1, C7, CHMP1A, IFT52, SEC24D, RIN2, DMD, FAAH2, BSCL2, RNF123, BOLA3, NEB, EIF2B5, SERPINE1, ZFHX4, C5, BCOR, PTPN11, PSIP1, GNRHR, CDH1, ADGRB2, CNGB3, TUBB4B, CRYAA, SKIC3, PDE6C, TACR3, TELO2, COL4A2, ITIH6, PSPC1, PMPCA, SCN3A, TBCK, DPYD, COL7A1, DOK7, CSPP1, KDM2B, USH1C, MEGF10, PLG, RNASEH2A, POT1, AQP4, BCHE, PRDM2, GLS, CACNA1A, PRIMPOL, MMP20, LARP1, TMEM260, C2CD3, EIF2AK4, TARS2, SEMA4A, TTR, SCAF1, JUP, FOXJ3, TIMP3, SLC25A19, SMARCAL1, TRAPPC11, ADAMTS3, PMS2, TBC1D4, CASQ1, ERCC8, POMT1, GPS1, FAM161A, FKTN, LIMCH1, DMGDH, NFKB2, RAPGEF4, UBE3C, IL12RB1, GARS1, TTC7B, ACADM, CNTN2, COG5, OSBPL9, IL36RN, RUFY3, DPYS, TNFRSF1A, TTN, NFATC1, ZNF608, CFC1, PROC, TMLHE, MYH11, F10, MPP4, INPP5B, MKS1, APC, HGF, SHANK1, RNASEH2B, PGM1, MYO1A, FANCM, IFT172, SC5D, LLGL1, FBRS, FRMPD4, AXIN1, ILDR1, CIC, MACF1, AHI1, CACNA1S, JAK1, CDT1, FANCD2, AGRN, RNF168, PLCZ1, FRY, SOS1, ABCG8, RAB3GAP2, FANCA, SELP, SPTLC3, SLX4, SFTPB, KIF21A, SPG11, ETFB, PDLIM7, BBS7, CCPG1, TJP2, TRIM54, CDH23, UBR4, CHRND, ASS1, ATP13A2, SYNPO, GNB3, CTNS, ACTL6B, AQP5, RAB23, RBL2, GUCY2D, SLC26A4, CPA6, RPGRIP1, GJA1, ATM, KLKB1, RAD54L, GJB4, MLH1, MATN4, BRCA1, TEX14, TAF5, H6PD, KATNIP, LMOD3, CHST6, F11, METAP2, RSF1, KHK, NLRP7, CRNKL1, SLC4A1, FSIP2, NYX, YME1L1, ZFYVE9, GLDN, SIL1, SRCAP, HNRNPD, SLC2A9, SGO1, TRPM4, HERC1, TBX19, PNKP, PMVK, SLC25A13, DLC1, GLB1, GFM1, RYR1, CEP63, ARF1, DUSP6, FAM20A, KREMEN1, TCF4, PRPF3, OGG1, ERBB3, SALL1, NALCN, SELENON, FANCI, RECQL, MEGF8, LPIN1, LIPE, CEP135, CABP4, RXRA, SLC30A2, GRID2, AXIN2, RHO, JAM3, CHEK2, HTRA2, ZNF446, LAMA4, ARHGAP31, ANKRD50, ADGRV1, CEP152, GJB2, PAK1, THRA, LOXHD1, ALB, ABCC6, ZBTB20, RAB18, JAK3, LIPH, GALNT3, MYO3A, MAN2B1, GDI2, KIT, BMS1, CNTNAP1, MECR, MPDZ, ASPH, GATB, LAMA5, GPI, INPP5E, SAMD4A, RSPO4, TAC3, COL1A1, WASHC5, PRSS12, NCKAP1L, DARS1, SLCO1B1, KNG1, CEP350, MTR, ADAMTS19, TP53, SLC37A4, LAMA1, CDH4, CLSPN, GK, CHD1L, MVD, PKLR, SNRNP200, EFL1, CUL9, CACNA1I, CPT2, POLH, CENPF, TECTA, CYP4F22, BUB1B, GLIS2, GTF2E1, MYOC, GNA12, AIPL1, LAMA3, SNIP1, ALG11, DNAI2, COL6A3, PATL2, LIG4, AURKC, TYRP1, XKR7, STK33, PCDH15, HACE1, HAAO, GCDH, DYSF, SASS6, TSC2, RHCE, SCRIB, AP4M1, RUNX1, ZC3H4, SLIT3, ACSF3, SCUBE2, GPNMB, CEP78, NUS1, USP19, PLCB1, HADHB, MAT1A, DGKD, HFM1, REEP6, INPP5K, IGFALS, CUBN, TCTN3, CPLANE1, LRSAM1, PEX7, ADGRG2, TG, KARS1, SMAD9, RB1, NPHP1, ACADSB, GORAB, PPP2R1B, ATRX, PNLIP, FOXE1, BLK, FLT3, AQP2, GRM7, ALG6, UNC45B, RET, AR, ABCB6, PCCB, ZNF335, SYNE1, C8B, PTPRU, KATNAL1, TRDN, ZFYVE26, SLC34A3, CRLF3, MYH2, NEK1, POLR1A, SMN2, ABCA13, MEFV, CIB2, EIF4A2, COL13A1, AMBRA1, RAPH1, VLDLR, OBSCN, ABCA4, FGA, FLNB, ATP8B2, PSMD2, SERPINH1, SLC35G1, PRDM9, SI, UNC80, CRYBB1, IVD, SLC9A7, FAM120C, GNE, AKT1, KMT2D, CLCN1, KLHL9, GALE, MUTYH, DEPDC5, NLRC5, CFAP53, ABCA7, F8, GATA5, PMM2, ANTXR2, COMP, PHKB, CFI, RRAS2, STS, GRXCR1, GFM2, EXOSC9, SLC24A1, PEX1, HYLS1, GCH1, EPHA4, ARX, PAN2, PDE6B, CRB2, EYA1, AP3D1, TANGO2, TUBB6, PIEZO1, ZC3H14, SYNE2, PDE11A, ASH2L, TMPRSS3, VDR, KCNA4, PGAM2, NIN, WRN, NOTCH1, ABCC2, UGT1A1, EGFR, PNPLA2, MCPH1, MBL2, DNMT3A, NCKAP1, AIMP2, TDO2, AIRE, G6PD, TTC21B, ZGRF1, LRPPRC, HNRNPAB, CFAP251, POLR3A, ERCC6L2, ALDH3A2, NME8, GAB3, PPP1CC, DST, ASPM, HSD17B10, ITPR2, SPG7, DHX36, NFASC, ROM1, PIAS3, TBXAS1, NUMA1, SLC6A19, TAF3, TRNT1, PRKAR1A, NPC1, SLFN14, OTOG, STRA6, POC1B, SMARCA5, PDZD7, ATP7B, OTOGL, C2CD2L, CLPB, SOD1, ATP6V1A, ALDOA, PDPR, COLEC10, ELOVL5, TRIM37, NCOR2, GATA6, ARHGAP17, CIZ1, EPCAM, BRCA2, HSF4, SEC63, BRIP1, EXT2, MMP14, NHLRC2, SDHC, NPHP3, UBE3B, ELP2, CAPN3, SIK3, CPSF6, PRICKLE1, FSTL1, ATP7A, SAMD9, STAT1, PYGM, CSNK1D, NUP214, NBEA, GALT, TTPA, AP4S1, HSD17B3, GALNS, ABR, RTTN, TAOK2, PDSS2, PI4KA, ALDH18A1, P3H2, SLC12A3, IPO11, SHANK3, SIX2, TOP3A, LMAN1, SLC25A15, TARDBP, ATXN2, LHX4, CETP, ARMC5, PRPH2, DEAF1, MARVELD2, TSGA10, CDCA7, DUOXA2, SNX13, ADCY6, PEX13, PHGDH, MYO15A, KCND1, SLC22A12, DPP9, ALPL, NDUFS1, MLLT10, GRIA4, KRT14, MTAP, NLRP12, KIAA0586, EMP2, TUSC3, HLCS, FBXL4, UGT1A6, AGXT, TGFBI, PIEZO2, MSX1, PAFAH1B2, DYNC2H1, MPL, PCDHGC4, FNIP2, KIDINS220, TCF12, DSG4, ZFHX2, POLG, LRP1B, CD36, DNAH1, PDS5A, BTAF1, MAFA, PHF12, SLC34A1, HNF4A, MVK, ARSL, PLOD3, CHRNG, DNA2, TOP1, FARS2, LRRCC1, CASP10, SDHB, RAC3, SYT14, MYSM1, MOCS1, IHH, LCT, CRB1, HMX1, STAG2, DENND3, PAX9, CNGA1, PML, HAMP, SPG21, CBX2, MOV10, ABCA2, DSC3, F2, SLC2A1, B3GLCT, GALC, ATAD2, FLG, MMAA, AP4B1, EVC2, FAM186B, CYB5R3, VWF, AGBL2, NDUFS3, TPP1, MYC, TAPT1, CHUK, SUGCT, HPGD, FKBP10, IFT74, HDAC3, GAD1, SERPINB7, MYH7, CEP290, TNFRSF13B, MIB1, CRYBA4, FIG4, CDKN2A, SYNJ1, PTPRQ, BAZ1A, NAGS, RIMS2, BEST1, MLH3, LIPA, ZNFX1, HNRNPA2B1, SLC25A26, VCAN, DIAPH2, PHF20L1, VPS53, ETFDH, SLC29A1, PPIE, PATL1, PARK7, SNX14, CPAMD8, MCCC1, FN1, CDK5RAP2, SOHLH1, FER, ZNF574, PDE1C, NMNAT1, ODAD2, SACK1H, DSG2, PHYKPL, TPO, ATP6V0D1, GNPTG, CBFA2T2, MERTK, HYAL1, LRP5, SCO1, KLHL10, SMPD1, FZD4, ARSB, DDC, PKP2, AMPD1, ZFPM2, ELF2, WDR81, C6, NPC2, COL4A4, LPA, ADSL, UIMC1, ACO2, ATP8B3, FGFR3, HELZ, PPP1R13B, CYFIP2, CPS1, PAH, ZNG1B, ESCO2, LMX1A, LRP1, PMFBP1, GLDC, ERBB4, ZNF219, PRKACG, PGAP3, ADA, SCN1B, BDP1, N4BP2L2, TYK2, NDP, AKAP9, NEDD4L, MSH2, TRPM1, DHX37, HADHA, ACOX2, DSP, RAX2, CACNA1G, CCDC40, ATP1A1, CLCNKB, SNRNP70, RBPJ, VWCE, RPE65, PALB2, BUB1, LSS, GABBR2, OCA2, EPB41L2, ZDHHC14, ACTN3, SETX, RIPOR2, F13B, CFH, NRG3, TBX20, LDLR, NCF4, QDPR, SEC23A, SACS, CACNA2D2, B4GALT1, ACAD8, TERT, SEC23B, MFN2, STAC3, KCNN4, CDH2, GYG1, GDF1, DSC2, ARV1, CWC27, ATP6V0A4, F12, PKHD1, HPS4, CARD14, POLE, PTPRF, REV1, F7, TMC1, ASTN2, PPP1R13L, POR, RAPSN, ALMS1, AP1B1, CR2, ROR2, USH2A, TRPM6, TMPRSS6, UBASH3B, ITGA2B, RD3, DDX11, GNAI2, PLD1, DNAAF3, NOBOX, TRAIP, FBN2, OPLAH, KMT2C, CC2D2A, GRIN2A, TUBGCP6, KRT5, SH2B1, LRRC56, CAV3, CORIN, FBN1, FERMT1, BBS2, SVIL, MYOM1, POLR3B, ZBTB42, DVL3, GNPTAB, SLC29A3, CACNA1C, CYP7B1, LZTR1, HFE, SOS2, MCCC2, KCNH1, CHRNA1, TRIOBP, MAP3K4, CP, TUBGCP4, FRAS1, ULK1, MIER1, CAMSAP3, ARMC2, DNAH9, HESX1, TUBB2A, SGSH, EPB41L4A, TRIM41, TTLL5, LAMA2, ROS1, DUOX2, RAD50, CA5A, AIMP1, DHTKD1, QRSL1, SLC26A2, ITGA3, COPB2, NDUFA10, DHCR24, MYBPC3, RAD51D, CYP4V2, PLCD1, MAN1B1, RAX, EPG5, AGAP1, RYR2, TNPO3, DMBX1, MYO5B, ALDH1A3, KRT3, TYR, IMPDH1, AGPS, NOTCH3, STAU2, SBDS, USF2, ATG2A, PNPO, PIGT, ALDH7A1, FANCG, COL4A3, HYCC1, DPYSL5, KLHL24, GNPAT, QARS1, EPHB2, HECTD4, TUBB1, MFSD2A, NSUN2, PDE4D, ING1, SCN4A, MFSD8, ACOT4, RAD54B, AGPAT2, GPSM2, MSH3, SMARCE1, TH, OXA1L, JAK2, AK2, POLR1C, SALL2, HSPG2, KIF7, ROBO4, ZP3, FREM1, TRAPPC12, DOCK8, ITSN1, MYH6, CATSPER1, IMPG2, GPR161, TTC8, ACADS, MTIF2, WDR62, HMCN1, DOCK7, FASTKD2, MRPL3, XYLT2, TBX2, ADGRE2, CAPN15, CEP83, MMUT, ABCG5, HEXA, FGFR4, PAX4, NDRG1, SPTBN4, ACTA1, SDCCAG8, FTCD, PAX8, FLAD1, SGCE, ESPN, DYNC2I1, C9, TRPC3, UBAP2, PNP, ATP8A1, DNAH11, TUBA3E, IDUA, PRSS56, SFPQ, ESR2, KCNV2, SNX10, ACVR2B, AUH, GCGR, PHEX, TRMU, CHD4, USP45, NBAS, DCAF15, BDNF, GCNT2, PEX16, PCDH9, EZH2, PSPH, RECQL4, ZNF341, COL5A2, KIF21B, SPEG, CABP2, FAT3, MMACHC, SLC4A11, AK1, SCUBE1, MYO18B, DLG1, PRPF19, FAN1, SLC25A20, PRDM6, CACNA2D3, MPO, PKD1, ERAL1, HBB, SLC7A9, MYO7A, NRXN2, PDE4A, BARD1, DSCAML1, UPB1, NKRF, LINS1, HERC2, HEXB, SCARF2, RBM28, LIPT2, WFS1, KIF1C, XPC, COL6A6, ALDOB, SGCD, NDUFS2, GAMT, GPD2, TOMM40, FMO3, MKLN1, ATP2B2, EPHA5, THOC2, RBBP8, SLC5A2, REN, SUCLG1, RTN2, CDK20, GATA4, HNRNPH3, DNAH5, RIMS1, SCN9A, ALS2, CLCNKA, ETS2, PCK2, PTPN6, PLEC, NEO1, DNAH8, TMPRSS15, TSHR, ATP1A3, MRC2, BCAM, CLUH, ARR3, MARS1, HBS1L, TMEM126A, TDP1, ADK, EIF2B2, BRF1, TNNI3, CACNA1E, INVS, CARD9, SYTL2, CFTR, COASY, PADI3, ADAMTS10, HSPD1, GRHPR, SLC7A7, COX15, TFAP2A, ACADVL, MFAP5, MYO9A, HBA2, ABI2

Column: Table_4.xlsx-Sheet1-Unnamed_1
Caption: from three papers (17, 18, 39) and genes with recorded germline associations in COSMIC (**Supplementary Table 4**)  Click here for additional data file
Genes (248): PALB2, FANCI, MTAP, POLE, ERBB4, GLI3, PRSS1, SDHD, SMAD4, SMO, RUNX1, PHF6, NBN, MET, TP53, SAMD9, SH2D1A, RPL27, ACD, ALK, RPS24, FANCF, XPC, BRCA2, ERCC5, KDR, NOTCH3, PTPN11, FANCG, FH, RAD51C, G6PC1, BRAF, RAD51, RPS26, KIT, PMS1, TGFBR2, EXT2, ITK, XPA, L2HGDH, ASXL1, ATM, GALNT14, TSC1, REST, FEN1, MRC1, FAT1, RPS7, PDGFRA, CEP57, HFE, BUB1B, CEBPA, SDHA, GATA2, CDH1, FANCE, ATG2B, DDB2, STK11, GPC4, POT1, FANCD2, POLH, PTPN13, FANCC, MAX, DKC1, MPL, TSHR, RPL31, UROD, CXCR4, TFAP2A, NTHL1, RPL26, PPOX, RET, EGFR, RFWD3, COL7A1, HMBS, ERCC4, PARN, MEN1, CREBBP, AIP, RAD51D, IKZF1, CDKN1C, PDGFRB, ERCC3, FOXE1, ELANE, PRDM9, KMT2D, GBA1, GJB2, RPL11, TSC2, MC1R, SRP72, HOXB13, SH2B3, EZH2, ERCC1, SLX4, DHCR7, NFIX, IDH1, SMARCE1, SMARCA4, TGFBR1, MAP2K2, MUTYH, GPC3, SHOC2, FMR1, MRE11, FLCN, BRCA1, XRCC3, TSR2, PAX5, ABCB11, SLC25A13, SMARCB1, CDK4, TBXT, WRAP53, PTEN, JMJD1C, BMPR1A, FAH, RECQL4, IPMK, SOS1, SDHB, CDH10, NF1, EXT1, PMS2, RPS27, CDKN2A, POLQ, BAP1, ATR, PHOX2B, TERT, SBDS, FANCM, MAP2K1, ETV6, PRF1, AXIN2, FGFR3, WT1, TRIM37, CDKN1B, CTR9, NRAS, WAS, SERPINA1, DROSHA, PTCH2, RAF1, SPRTN, APC, IDH2, TP63, DICER1, APOBEC3B, NSD1, SDHAF2, POLD1, SPOP, MLH1, DDX41, BARD1, AGL, GSKIP, DOCK8, PBRM1, RPL5, SETBP1, SMARCA2, RPL15, STAT3, SOS2, SUFU, MSH2, EPCAM, NTRK1, HRAS, CTC1, NHP2, RHBDF2, BRIP1, FANCA, NKX2-1, CHEK2, LMO1, MSH6, GALNT12, RPL35A, ERCC2, RECQL, CBL, PTCH1, KRAS, GREM1, VHL, PAX6, CDKN2B, SDHC, BLM, GNAS, CDC73, AR, FGFR2, TMEM127, RTEL1, RPS19, HABP2, HNF1A, FANCB, PRKAR1A, EP300, RB1, WRN, MSH3, GATA1, ANKRD26, TINF2, NF2, LZTR1, SRY, FANCL, CYLD, RPS29, RPS10, SAMD9L, MITF, NOP10, DIS3L2

Column: Table_10.XLSX-Sheet1-Unnamed_2
Caption: loci (31/47), also identified in previous genome-wide association studies, in our patients with ESCC (**Supplementary Table 10**)  Click here for additional data file
Genes (18): RPL6, CYP26B1, PDE4D, PLCE1, ADH7, ADH1A, CUL3, HECTD4, CHEK2, ADH1B, STING1, SLC39A6, RUNX1, SLC52A3, ADH1C, TCN2, ADH4, ALDH2

Column: Table_6.xlsx-Sheet1-Unnamed_6
Caption: the Genome Aggregation Database (gnomAD version v2.1) (47). Pathogenic mutations in 260 high-interest CSGs (**Supplementary Table 6**)  Click here for additional data file
Genes (75): KMT2D, ATM, POT1, GJB2, FANCG, EGFR, PALB2, PRKAR1A, BRCA1, MPL, MLH1, RAD51D, RHBDF2, BRCA2, BUB1B, TSC2, TSHR, MUTYH, MSH2, EPCAM, TERT, LZTR1, SBDS, FANCA, DHCR7, EXT2, CDH1, SMARCE1, ERBB4, PMS2, EZH2, RB1, RET, AXIN2, MTAP, PTPN11, CHEK2, PRDM9, RPS19, APC, SDHC, NTRK1, TFAP2A, KIT, XPC, SOS1, BARD1, BRIP1, FANCD2, MSH3, POLE, RECQL4, COL7A1, SLC25A13, SDHB, TRIM37, FGFR3, MC1R, DOCK8, NOTCH3, FANCI, SAMD9, HNF1A, FOXE1, FANCM, HFE, RUNX1, WRN, SOS2, TP53, AR, RECQL, SLX4, POLH, CDKN2A

Column: Table_6.xlsx-Sheet1-Unnamed_9
Caption: the Genome Aggregation Database (gnomAD version v2.1) (47). Pathogenic mutations in 260 high-interest CSGs (**Supplementary Table 6**)  Click here for additional data file
Genes (72): WRN, PMS2, SLC25A13, ERBB4, PRDM9, MTAP, GJB2, NOTCH3, SMARCE1, MPL, CDH1, BARD1, POLE, PALB2, FANCD2, XPC, SBDS, NTRK1, RUNX1, RECQL4, FOXE1, RECQL, APC, EZH2, MSH3, HFE, POT1, TSHR, HNF1A, SDHB, SOS2, EXT2, RPS19, BRCA2, FANCM, CHEK2, RAD51D, MLH1, BUB1B, SDHC, DOCK8, TSC2, RB1, LZTR1, EGFR, FGFR3, SAMD9, FANCG, ATM, FANCI, AXIN2, COL7A1, KIT, TRIM37, AR, SOS1, RET, BRIP1, CDKN2A, TP53, TERT, MSH2, PRKAR1A, FANCA, EPCAM, TFAP2A, POLH, MUTYH, SLX4, BRCA1, KMT2D, PTPN11

Column: Table_9.XLSX-Sheet1-Unnamed_1
Caption: previous pan-cancer study (17). Nine mutations were spread over 22 samples with diverse cancers (**Supplementary Table 9**)  Click here for additional data file
Genes (9): TP53, MUTYH, GJB2, EXT2, FANCA, RECQL4, SLC25A13, PALB2, PMS2

Column: Table_12.XLSX-Sheet1-Unnamed_1
Caption: somatic mutations accompanied by allele loss SCNVs and 65 double somatic mutations (Figure 2, **Supplementary Table 12**)  Click here for additional data file
Genes (11): ERBB4, POT1, RB1, CDKN2A, TP53, BRCA1, FANCD2, SAMD9L, KMT2D, FAT1, PTEN
